Gene lists read by software from the paper's tables and supplementary files (Rummagene). Names were converted to human gene symbols, whatever the organism studied; row order is not kept.

Genes (45): ACACB, ADAMTS5, AGO1, ANGPT1, ARHGEF3, ASF1B, ATG4D, BEX5, CALB1, CALB2, CAPN6, CCDC88B, CDK3, CNTNAP4, CSF1, FAABTP, GABRG3, GDE1, HOXB8, HOXC5, INPP5D, KCNN1, KRT80, LYPD6B, MAFA, MIMS2, MT1X, NCAM2, NFIB, NPPC, NRAS, OLFML1, OPN3, POLR3D, RBFOX1, RNF4, ROBO2, SCN11A, SCN9A, SESN3, SHOX2, SMOC1, SPRYD4, ZIC1, ZNF286A
Column: pnas.2401531121.sapp.pdf-24-Unnamed_1; pnas.2401531121.sapp.pdf-25-Unnamed_1

Paper: PMC11406248
